Paper: PMC12603832
Source: Rummagene, which extracts columns of genes from supplementary tables. Genes are given as human symbols even where the study used another organism, and not in the table's order.

Column: tau-14-10-3097-supplementary.pdf-1-id
Genes (23): ANGPTL1, AXIN2, BRMS1L, CNTN1, DLX4, DYM, FGF19, GLCE, LEF1, LRRC10B, NKD1, NSMF, OLFML3, PAM, PDE5A, RBP1, SERPINI1, SIX1, SYT1, TCF4, TMEM158, TPD52L1, TSPAN5
